Gene lists read by software from the paper's tables and supplementary files (Rummagene). Names were converted to human gene symbols, whatever the organism studied; row order is not kept.

Genes (1185): ANKLE2 C9 GABRA1 BAG6 TGM3 SRPRB MTRR LRRC37A CDK18 C20orf96 PRR23A BRD3OS AP2M1 GRHL1 REG3G B3GNT6 OVGP1 MGST2 TTYH2 DUSP8 SPATA31C1 LY6D NUDT2 ITIH1 PGPEP1 MAP3K19 ZNF329 LRRIQ4 POLR2D PTGER4 ASB13 ARL4C RPIA MIB2 PMVK TRIOBP GET1 LMAN2 AMZ2 SAXO4 ACTR8 SLC7A4 GOLM1 SH2D4B CYBC1 F11 SCN11A CDC25B MYOZ2 ARHGAP44 PMP22 IFITM5 DDAH1 ASNS RNF223 IZUMO1 PEX19 PLD4 NUP42 NDFIP1 PTPRA LSM11 PRODH2 RANBP2 ME1 IPO11 PLA2G2C TMEM79 CFAP298 CARD10 MRPS26 SLC4A3 RCSD1 PTGER1 ABCA1 PIMREG ZKSCAN1 CT47A11 CLN6 RHEX KIF12 B3GALT5 NRIP2 PCDHGA8 ZNF410 OR52D1 TTC6 RTKN2 RSPO2 SPAG1 DELE1 TGM7 OR2T1 FAM151A TCF25 PGAP6 VSTM2B KCNA5 WNT8A ASS1 C2CD2 GNB2 CPSF2 NT5C XRCC2 RMI2 IL9R SPDYE4 EIF2S3B ANO1 PFKFB3 PDE4DIP FEM1C CENPB AMER2 HMBOX1 WNT5B C12orf71 SGPP2 CGB7 CDKN1A RPS7 CAMKK2 TMC5 UTF1 NKD1 RAB35 HOXA9 LRRC2 LZTS1 SMG5 DYNC2I2 HSD17B4 BEGAIN CYP24A1 PMPCA INSYN2B RFNG CHST15 AP4B1 C2CD4C ALX3 ABCG1 APOBEC3H CCZ1B THRSP C8orf34 CLOCK STAP2 MRPL35 GPS1 TMEM147 MAFA WIPF1 TSACC POC5 CRYBG1 SMPD1 IDUA TMEM191B PSMB11 EIF2S3 CHSY1 TRPM4 DHCR24 WNT7B UTP23 TMED7-TICAM2 SUGT1 CDCA7L AQP5 TTK PRR23C RYR1 SLC39A14 PCDHGB6 UTS2B PTPN21 TSPYL4 CHRNE ASCC2 PHACTR2 SLC25A48 BEND5 NDUFAF6 LRRC4B POLD3 CEP72 WDR87 MCM7 PDIA2 EVPL SPX ARHGAP22 PCDH20 IFI35 SDR42E1 SERPINA4 PROK2 PTPRH MORF4L1 NAMPT FKBP10 RICTOR P2RY2 FCAMR IGSF22 TTI2 SLAMF8 LCMT1 UCKL1 OR10Q1 CCDC57 CYBRD1 ZNF506 SMCO4 RBM46 TBC1D3C APOL4 ITIH3 MGMT KRT28 GLT8D1 CFAP46 ZNF28 CA12 MUC4 MRPS22 RSPO1 PGAM5 TMIGD2 MKKS TEX26 NR2C1 TSHZ2 FMN2 SYNE1 KLHL25 BBS2 RSPO3 NUTM2G MCC FLT4 GLIPR2 SEC14L1 OR13C5 PRKAR2B SF3A1 LY6G5C PFKM GLRA1 UPK3A NPIPB11 OR2AE1 ITPR2 ZNF529 SLURP2 CHN2 TXNRD2 PPIH FAM177A1 ST6GALNAC2 TPM2 C10orf71 PRSS12 RELA SEPHS2 SPMIP8 ELAVL2 MMP9 P2RY6 CXCL10 ZNG1A JAM3 TMED7 DPPA3 PDE8B KCNQ2 UTRN PROP1 MSX1 DCLRE1B RNF19A MPDZ MUC7 MADD MRPL41 OLFML2B USP17L3 ATCAY OR4X1 WDR17 AKAP12 NPHS2 MTDH ARRDC2 TCP11L2 WNT11 APOL2 TIRAP TSHZ3 FCRL5 DOCK8 LMF2 NCBP2AS2 TNFRSF19 SLC22A14 NR1I2 RFXAP BHLHA15 CNMD OR4D11 TRIM64C TLCD4 FGF6 CDX1 SCN1B TEKT4 FMO2 LMTK1 SEC16A TJP3 CHD5 CCDC107 NPBWR1 ZBTB21 COMMD8 UGCG HAPLN4 KLF17 SLC12A2 SETX CSH1 KPNA5 AHNAK2 DIPK1C PAPSS2 GPR179 CDK11B CEP164 PPHLN1 PDIA5 SEC14L2 SPACA1 HAVCR1 OSMR KCTD15 PPP1R3F GDAP1 AP5B1 SPTBN4 EEF1A2 FBXO7 ZNF473 LPAR3 GAPDHS RAET1L FANCG NSG2 LRAT TP53 UNC93B1 C1orf122 ADAMTSL1 SNRNP48 LONP1 DISP1 CDH2 CTXN1 RIN3 KRT81 NELFA SIGLEC11 L1TD1 C7 ZFAND6 BFSP1 RTN4 SDK1 RGP1 SLC45A4 MTBP SMIM24 VPS16 FGF22 ZNF774 PRSS57 RHOB SPATA4 HAL KRTAP10-9 CAMKK1 ISM1 FBN2 CASTOR1 GFRA2 HGH1 TRPA1 IL17RB LRRC3C UBXN10 ZNF114 TBC1D3E ALAS1 CFAP90 SSPN TLE1 TMEM44 PPAN SYNC GGCX CMPK1 GAB4 EIF4G2 TDRD5 FABP6 LY6G5B CPEB1 TMIE GKN1 SLC5A3 P4HA2 DYNC1H1 MCM2 ZNF346 SH2D5 FOXE3 PYGL CLEC18B ZNF382 SLC16A9 CYB5R5 FAM184A ZC3HAV1L PFN3 NRIP3 SLC17A9 HDAC9 PHLDA1 GLB1L3 GDF15 TOP1MT MTFP1 MYOG EPHA10 TTC9 SLC4A2 LHX8 FBRSL1 TPSG1 ZMYND12 UQCC5 GGN NME2 CDHR1 ZNRF4 SH2B2 AKR1C1 HMSD SGSM1 TMEM210 DSE SLC6A12 VIPR2 MPV17L2 KCTD12 MUC15 HLTF SOHLH1 AQP4 EEPD1 TRPV1 MYO7A ST6GALNAC4 CACNA1I PLA2R1 SIRAL2 MPZL1 ADCY1 IFT54 ADCY3 SCNN1B GABRA5 NDUFAF2 PRKAG2 DRAXIN DGUOK BICC1 VTN GUCY2D RXRA LIPI TXNL4B EXOC3L4 VXN CIMIP7 WSCD1 MATCAP2 SPDYE12 CPLANE1 MMP2 ARPC4 NCKIPSD CMKLR1 MFSD6L OR2Z1 MGAT2 NPVF CD46 TTL GRIN1 YAP1 NNT LYNX1 GPR162 TP53INP1 GARIN5A WNK1 TBC1D30 HOXD13 IQSEC1 KNDC1 KLF14 TK1 SCN9A HIC1 TYRO3 SSTR5 XRN1 MCF2L SLC35G4 APBA3 ZNF101 SLC25A34 BRPF1 SCUBE2 ABR PASK SLC16A3 WNT7A BNIP1 PCED1A GMNC ATG2B FIP1L1 IL4I1 POLR1B CSNK2A3 RNF213 TAGAP ITM2C BCL2L15 TFCP2L1 THEM4 LRRC75A GUSB RPA1 NFATC1 ACP3 MEF2B JPT2 SIGIRR TGM6 GPR12 EPHA2 BACH2 NOL10 TAS1R2 ORM1 MFSD6 SCN3A DPYSL2 PCNX3 TMEM225 UPF3A CTBP2 RNF212B SPEG COMP SELENOK TUBB8 NLRP6 HARS1 EPN1 DCAF12 KDM4A H4C1 ADGRV1 RAPGEF4 OR4C3 LIME1 ESR1 TDRP DLG1 COPA AGRN LOXHD1 TTC7B ZNF160 ZBTB7C TICAM2 OR51A2 LCE3B COL24A1 UGT2A2 G0S2 ACACB OLFML2A NTN1 PCLO PYDC2 WNT16 KNG1 CALML4 ZNF202 CCNP ZNF260 METTL14 AIF1 PARP12 LRRC1 AHR FBXO27 INTS4 KLK11 JPH2 CSNK1E OR6T1 ITGAX TRIP10 F13B CEBPG SARM1 ZCCHC3 GRAMD4 UBAP2 LEFTY1 PAIP1 TTC9B F7 TMEM233 CT47A4 PLA2G4C PAK2 CASZ1 CD40 PEX26 TXNDC5 LTBP4 EBI3 MYH14 FBXL18 KIAA0930 NPFFR1 ISG20 SCGB3A1 EMSY RPUSD3 AMN1 ZNF875 RECQL CYP4V2 NT5DC4 RIOX2 TMEM176B SBK2 PCDHGA9 ARHGEF7 PRKCH SELL RTN1 SCARA5 SLC1A2 CTRC EIF4E3 PTPN3 PLEC PRSS41 TUBG2 PCSK9 NCCRP1 FLRT2 RPL28 POLR2E CDC23 PRUNE2 ADGRB3 LIN28A HBQ1 TSPYL1 SERPINA3 ATG9B SCN2A BST1 CFAP100 D2HGDH PIGK CRACR2B TBC1D22A NOS1 IFI16 MCUR1 CRISPLD2 EXTL3 CT47A3 LYZL1 TMEM114 ZNF557 TMEM37 SLC12A8 HPS3 CABP7 CSRNP1 SYPL2 PTPRD KRT3 MSANTD1 GGACT PPP1R17 LGALS1 HSPA1L GLB1L2 PLLP BMP8B CCDC138 AMBP FLACC1 FAT2 AKT2 STK24 CHST8 GBX2 UBAC1 KMT5C PISD LRG1 YRDC DAGLB ATP8B3 HOXC13 NAP1L1 PPP1R2 PLK5 PRR35 UBN1 SENP5 ZSWIM9 OR4B1 DNASE1 JRK GATA5 GMDS ZNF385B ASCL3 MLNR EML4 BTNL3 PARVG PLTP GSDMB EYA3 ZNF541 TRAPPC9 CDC34 MEIS3 KLHL36 TMEM14B IFFO2 RHBDL3 CHRNB4 FGF5 MZF1 SLC9D1 ACSF2 CXXC1 GRIP2 RPS6KL1 LAMC3 ATP5PO TMEM143 ATP6V0A4 ZNF536 NCSTN TRIM6 PDE2A B4GALNT3 MLX AATF VENTX DOCK1 RRN3 UBA6 EXOC1L KCNIP4 TMEM119 MADCAM1 CHID1 SLC25A2 RABGEF1 TARS1 NINJ2 BICDL2 SFTPB HLA-B LY6K C11orf16 RBM11 OR4C11 ROBO4 SOX18 MYL2 TBC1D10A IST1 ZMYND11 SCYL3 CCNE2 DRD5 PRR23E NWD1 MCHR2 PBRM1 YPEL5 AMIGO2 IL12RB1 DDB1 CCDC90B KRTAP10-12 ALDH8A1 GPR68 KIFAP3 TNIP3 NUDT5 CTCFL CC2D2B DPP7 COL9A3 CD82 SNAPIN LMX1B INTS10 KLF11 STMN3 CA9 DNAH17 HOXD10 SLC29A4 CSF2RB XAB2 PDS5A COG1 ODAD2 TMTC4 PPA1 COX6A2 TNFSF8 WFDC2 ZNF527 TP73 ALG8 SPDYE18 VWA5A ZNF385A COL6A2 ZFYVE28 TNFRSF18 C8orf82 HTR6 MED7 SEMA4D SLC2A4RG CD200R1 MAGOHB SVOPL SEC14L3 MISP NLRP12 TRIM73 HOXD11 C6orf118 DENND2D LZTFL1 FBXO40 RPL17 FAM171A1 ZGPAT SAMD13 RHPN2 GGA1 CT47A7 GNRH2 PACRG KLHDC8A ETFB MX1 NDUFS2 HFM1 BCL2A1 TRIM35 OGG1 CD200 ZNF256 HOXD12 HCAR3 CT47A10 CWH43 RAB31 RNF32 KNSTRN IGFL4 JUP ZNF600 MYBPC3 GALNT11 SLC25A21 HTR3C ZSCAN18 FREM3 MRGBP BRIP1 CDH20 FRMD1 NQO2 CSMD1 OR4A5 CENPU IFNL1 PRICKLE1 RFC5 PALM2AKAP2 SPATA31C2 SPCS1 LNX2 DEFB106B SNTG1 LITAF BEAN1 OVOL1 PRR36 DIXDC1 NOTUM BPIFB6 GRAP2 ZDHHC17 C17orf113 ZNF519 WDR97 CNTNAP1 ARHGAP12 GOLGA3 METTL13 AOC1 CNRIP1 LARGE2 PLK2 IER5L RNF126 XPO4 RARG MAP2K7 REXO2 OTOG SYNGR2 CCR6 KRT80 PACSIN3 CAMK1 ABHD10 GNL3 CNTNAP3 LYPD6 GPHA2 LRRC26 GXYLT1 CHTOP LRATD2 CEP152 MAL2 AGL PCED1B TBATA ASGR1 LUZP1 MAST1 ITGAM UBP1 CORO6 MOB3C CD200R1L WFIKKN2 EIF2A MAP3K1 C11orf52 ANO7 HSD17B12 SLC6A18 ZBTB16 HMGA1 PSMB7 TFR2 NPR2 TMPRSS5 ARL6 WWC1 SLC16A13 PLXDC2 DDX56 IL20RA RTN4RL1 SLC15A1 SLC33A2 C19orf12 TNFRSF6B DTX2 TRAP1 PKP4 NFKBIZ RRP8 BTF3 AMZ1 HS3ST2 COPB2 COL6A5 POLRMT NCBP2 GPD2 SETD9 MED28 EZH2 CCDC110 E2F7 HSD11B1 TLR9 SIRPB1 ID4 MTHFD1L FCGR3B ALS2CL NMU C19orf81 ANKRD55 HMGCLL1 PRR23B NDUFB1 KLF2 STAB2 USP17L8 GRN MED16 GRTP1 ATP6V1B2 CHTF18 GARIN5B GTPBP8 SERPINA5 LYRM2 SLC7A2 CHDH SEZ6L2 RMC1 OR8B4 MYOCD TNFSF13 AMFR KCNT1 IFIT1B CT47A1 DIPK2A GRHPR ATAD3C TRIM74 FDX1 GALNT14 PLCB2 ADHFE1 HDAC10 PLD5 COLGALT1 DOP1B KCNH2 TRPM2 FASN TTLL12 FASTK SCIN GGTLC3 CA10 BAMBI SPRY1 TUBGCP6 MYLK4 USP6 SLC22A3 SEMA4A LIMK2 NADK ROBO3 IL22RA1 MLYCD CTR9 FSD1 KRT16 RNPEP SMPD3 OR1L8 CCNJ TNFSF14 CCDC157 GAREM2 COG7 FGFRL1 FCMR PPP2R2C RPP38 BDKRB1 LHX3 CALHM6 LHX1 HSD17B1 CEP19 PRR20G LRRC24 TIGAR CYP4F22 ZNF335 ZNF284 GALNTL5 RASIP1 CT47A12 DNAL1 CPSF4L PCDHGA7 HSD3B7 ITGBL1 ZMYND15 PCDHGB2 AZGP1 ANKRD63 EIF3H SLC41A2 ARHGAP45 TFAP2A PPP4R1 ZNF48 VHLL TRAIP PFKP MMP23B KIAA0319 TTLL3 PAK4 CBX2 LPIN1 MUC19 NTRK1 ZFP64 CLCNKB RAP2A MYBPC2 TPM4 ZNF814 RPS6KA5 GADL1 PDHX RNF215 BIRC5 GZMM MTNAP1 LAP3 EEF1AKMT1 EYA1 ZNF83 BUD13 TEX48 MAPK12 ARAP1 ZXDC NPAS1 COQ6 ODAD1 CLNS1A SYS1 NOS3 ARHGAP8 CRIPTO CDC20
Column: Supplementaryfile1.xlsx-S5_PB_DML_Hyper_Hypo_p_0_01-Unnamed_16

Genes (63): SELENOK PRR23B LYNX1 SAMD13 CFAP100 PRR23C ZFYVE28 CTRC F13B PTGER1 EXOC3L4 ZNF519 SETX GARIN5B GADL1 ISG20 FCRL5 ZNF335 PLK5 PRR23A ARHGEF7 FREM3 PRODH2 GMDS PRKAR2B SLC45A4 PASK TBC1D3E NPIPB11 FBXO40 TK1 HLA-B ATG9B GAPDHS MFSD6L GPR179 SMCO4 XRN1 GKN1 C19orf81 IL17RB PISD ACTR8 SLC15A1 HDAC10 CLEC18B ZKSCAN1 SEC14L1 AHNAK2 PRSS57 LRRC24 ZNF385B HGH1 IL9R PIMREG B4GALNT3 PLD4 ABCA1 ZXDC DPPA3 RIN3 DNAH17 TTC9B
Column: Supplementaryfile1.xlsx-S7_Shared_DMLs-Unnamed_5; Supplementaryfile1.xlsx-S7_Shared_DMLs-Unnamed_9

Paper: PMC13639308 (part 2 of 2)
